Paper: PMC7295542
Gene lists read by software from the paper's tables and supplementary files (Rummagene). Names were converted to human gene symbols, whatever the organism studied; row order is not kept.

Column: tacg-13-115.nxml--Gene
Caption: between patients and controls. The SNPs, SNPs position, and primers sequences are shown in **Table 1**  The SNPs, SNPs Positions and Primers Sequences for BRCA1, EXO1, EME1, ERCC2, XRCC1 GenesBRCA1EXO1EME1ERCC2XRCC1
Genes (5): EME1, ERCC2, XRCC1, BRCA1, EXO1
